Paper: PMC7515831 (part 1 of 2)
Source: Rummagene, which extracts columns of genes from supplementary tables. Genes are given as human symbols even where the study used another organism, and not in the table's order.

Column: 41380_2018_264_MOESM18_ESM.xlsx-temp-Unnamed_1
Caption: Kinase A, B, C pathways that regulate associative conditioning (see also Supplementary Tables S4, **S7**)  Supplementary Table S6
Genes (421): ABCC4, ABCG1, ABHD17C, ABHD2, ABTB3, ACOXL, ADARB2, ADGRD1, ADGRG6, AK3, ALK, ANK2, ANKEF1, AP4B1, ARHGAP22, ARL6IP1, ARMC3, ARSB, ASTN2, ATP2C2, ATP6V1A, ATXN1, AUTS2, AVEN, BCAT1, BLCAP, BMP7, BMPR1B, BRSK2, C10orf88, C1orf141, C22orf39, C4orf50, CACNA1I, CACNA2D3, CACNB2, CACNB4, CALD1, CAMTA1, CARMIL1, CAST, CAV2, CCDC148, CCDC39, CD247, CD300LB, CDC45, CDH13, CDH5, CDK13, CDKL5, CELF2, CENPP, CFAP54, CHAT, CHRM3, CHST9, CLDN5, CLMN, CNTNAP5, COL25A1, COL27A1, COL2A1, COL6A3, COL8A1, COX6B1, COX7A2L, CPED1, CPNE9, CRB1, CREB5, CSMD1, CTNNA3, CTNNAL1, CTTNBP2, CUZD1, CWC15, CXXC1, CYP2C18, CYP2C9, CYP51A1, DAAM1, DAB1, DAPK1, DCC, DCLRE1B, DDRGK1, DDX60L, DGKB, DIPK1A, DLG2, DLGAP2, DLL3, DMD, DMRT1, DNAI4, DPYD, DRP2, DUSP29, EBF3, ECM2, EFCAB10, EFCAB14, EGFL6, ELFN2, EMC1, EML4, EMP3, ENTPD1, ERC2, ESRRG, EVI5, EXOC4, EYS, F13A1, FAM107B, FAM170A, FAM221A, FAM24B, FARP1, FBXL17, FGD3, FIP1L1, FMNL2, FRMD3, FRMD4A, FRMPD4, FSCB, FTMT, FTO, FYB1, GABRA4, GCOM1, GDNF, GFI1, GFRA1, GJA1, GLRA2, GNAO1, GRM5, GUCY2F, GULP1, HAAO, HABP2, HBE1, HBG2, HHAT, HIRA, HLCS, HPCAL1, HSD17B4, HSPB6, IARS1, IDS, IFNAR1, IGF1, IGSF1, IGSF8, IL15RA, INTS8, IQSEC3, ITGAV, ITIH6, ITPR2, IWS1, KCNG3, KCNH1, KCNH8, KCNIP4, KCNMA1, KCNN3, KCNS3, KCTD1, KDM4C, KDM4D, KIF16B, KLHL6, KSR2, KYNU, LGALS2, LIN37, LIPC, LMNTD1, LRMDA, LRP1B, LRRC8C, LRRK2, LRRTM3, LRTM1, LUZP2, LVRN, MACF1, MACROD2, MAGEA11, MAGI2, MAGI3, MAN1A1, MARCHF1, MBD1, MCEE, MCPH1, MCTP2, MECOM, MEF2A, MEOX1, MGAT3, MIA2, MIER1, MKLN1, MOCS1, MOV10, MPRIP, MS4A3, MTA3, MTMR14, MTPAP, MYH14, MYLIP, MYO16, MYO7A, MYO7B, MYPOP, MYRFL, MYZAP, NAA50, NALF2, NBPF3, NDUFAF6, NELL1, NMI, NOL8, NOS1, NOS1AP, NOX4, NPAS3, NPFFR1, NPS, NPSR1, NR3C2, NRXN1, NTN1, NTRK2, NTSR1, NXN, OR10D3, OR51D1, OR51E1, OR5AL1, OR5AS1, OR5F1, OR5I1, OR5T3, OR8J1, OR8K1, OR8K3, OR8U3, OSBPL10, OSBPL6, OTOA, OXER1, PAPPA, PAPPA2, PARD3B, PARK7, PARL, PARP8, PCDH15, PCSK2, PDE4B, PDE4D, PDGFB, PDSS2, PDZD2, PGLYRP4, PHLDB2, PID1, PIK3R1, PIP4K2A, PIWIL2, PLAC1, PLCB4, PLCXD2, PLEK, PLEKHG2, PLXNA4, PMM2, PNCK, POMT2, POU6F2, PPARGC1A, PPFIBP1, PPM1J, PPP1R9A, PRDM5, PRICKLE2, PRKCB, PRKD1, PRKG1, PRKN, PROSER3, PRR20E, PSENEN, PTPN22, PTPRD, PTPRK, PTPRN2, PTPRS, PTPRT, RAB3IL1, RALB, RALYL, RAMP1, RAPGEF4, RAPGEF5, RBFOX1, RBM43, REG1A, RELN, RFLNA, RGS13, RGS7, RHOC, RIMBP2, RIPOR2, RIPPLY3, RPL39L, RPS16, RPS6KA2, RSBN1, RSPO1, RUNX1, RXRG, SAMD12, SAMD3, SAMD8, SBSPON, SCRIB, SEC23A, SETBP1, SHH, SHISA6, SIDT1, SIPA1L3, SLC13A3, SLC14A2, SLC17A8, SLC23A2, SLC35B3, SLC35D1, SLC35F1, SLC36A4, SLC44A5, SLC6A12, SLCO3A1, SLCO5A1, SLIT1, SMG1, SOBP, SORBS2, SPAG16, SPANXA1, SPANXA2, SRD5A2, SRPX, SSUH2, STK24, STXBP6, SUGCT, SUPT5H, SUSD4, SVIL, SYNE1, SYT2, SYTL3, TAPT1, TASL, TBC1D1, TCF15, TENM2, TENM4, TERF1, TFF3, TGM3, THEMIS, TLR8, TMEM143, TMEM245, TMEM9, TMOD2, TNFAIP6, TNFAIP8, TP53INP1, TRAPPC6B, TSPAN7, U2AF1L4, UBAC2, UBL3, UBR4, UBXN6, UFD1, UGDH, UNC5C, UTP25, UTRN, VPS8, VWA5A, WDR87, WDR93, WDSUB1, XDH, XYLT1, ZBTB20, ZFP30, ZNF385B, ZNF385D, ZNF503, ZNF540, ZNF565, ZNF571, ZNF573, ZNF793

Column: 41380_2018_264_MOESM18_ESM.xlsx-temp-Unnamed_56
Caption: Kinase A, B, C pathways that regulate associative conditioning (see also Supplementary Tables S4, **S7**)  Supplementary Table S6
Genes (90): ABCC4, ARHGAP22, ARMC3, BMP7, C1orf141, C22orf39, CACNA1I, CACNB2, CDH13, CFAP54, COX7A2L, CTNNA3, CYP2C18, CYP2C9, DAAM1, DAB1, DIPK1A, DNAI4, DPYD, EBF3, EML4, ENTPD1, ERC2, ESRRG, EVI5, EYS, GCOM1, GFI1, GFRA1, HAAO, HIRA, HSD17B4, IL15RA, KCNG3, KIF16B, LRRTM3, MACROD2, MAN1A1, MIER1, MTA3, MTPAP, MYH14, MYO16, MYZAP, NOS1AP, NOX4, NR3C2, NTN1, OR51E1, OR5AL1, OR5AS1, OR5F1, OR5T3, OR8J1, OR8K1, OR8K3, OR8U3, OXER1, PIP4K2A, POU6F2, PTPRD, RALYL, RBFOX1, REG1A, RFLNA, RGS13, SETBP1, SHISA6, SIPA1L3, SLC13A3, SLC35D1, SLC36A4, SLIT1, SMG1, SRPX, TCF15, TERF1, TNFAIP8, TSPAN7, UFD1, UNC5C, VPS8, VWA5A, WDR87, ZFP30, ZNF503, ZNF540, ZNF571, ZNF573, ZNF793

Column: 41380_2018_264_MOESM18_ESM.xlsx-temp-Unnamed_57
Caption: Kinase A, B, C pathways that regulate associative conditioning (see also Supplementary Tables S4, **S7**)  Supplementary Table S6
Genes (243): ABCC4, ABCG1, ABHD17C, ABHD2, ADGRD1, AK3, ANKEF1, AP4B1, ARHGAP22, ARL6IP1, AVEN, BCAT1, BMP7, BRSK2, C10orf88, C22orf39, C4orf50, CACNA2D3, CALD1, CAMTA1, CCDC148, CCDC39, CD300LB, CDC45, CDH13, CDK13, CDKL5, CELF2, CFAP54, CHAT, CHRM3, CHST9, CLDN5, CLMN, CNTNAP5, COL25A1, COL27A1, COL2A1, COX7A2L, CPED1, CRB1, CREB5, CSMD1, CTNNA3, CTNNAL1, CUZD1, CWC15, CXXC1, CYP51A1, DAAM1, DCC, DCLRE1B, DDX60L, DGKB, DIPK1A, DLG2, DLGAP2, DLL3, DMD, DRP2, EBF3, EFCAB14, EGFL6, EMC1, EML4, EMP3, ESRRG, EVI5, EXOC4, FAM107B, FAM170A, FAM24B, FARP1, FGD3, FIP1L1, FMNL2, FRMD4A, FRMPD4, FSCB, FYB1, GABRA4, GCOM1, GDNF, GFI1, GJA1, GNAO1, GULP1, HABP2, HHAT, HIRA, HLCS, HPCAL1, HSD17B4, IDS, IGSF1, IGSF8, ITGAV, ITIH6, ITPR2, KCNG3, KCNH1, KCNH8, KCNMA1, KCNN3, KCNS3, KDM4C, KDM4D, LGALS2, LIPC, LRP1B, LRRC8C, LRRTM3, LRTM1, LUZP2, MACF1, MACROD2, MAGEA11, MAGI2, MAGI3, MAN1A1, MBD1, MCPH1, MCTP2, MKLN1, MOV10, MPRIP, MS4A3, MTA3, MTPAP, MYH14, MYLIP, MYO7A, MYPOP, MYZAP, NALF2, NDUFAF6, NELL1, NOS1, NPAS3, NPFFR1, NPS, NR3C2, NRXN1, NTSR1, NXN, OR10D3, OR5I1, OSBPL10, OSBPL6, OTOA, OXER1, PARL, PARP8, PCSK2, PDE4B, PDE4D, PGLYRP4, PIK3R1, PLCB4, PLEKHG2, PLXNA4, PMM2, PNCK, POMT2, PPFIBP1, PPM1J, PPP1R9A, PRDM5, PRICKLE2, PRKG1, PRKN, PRR20E, PTPN22, PTPRN2, PTPRT, RAB3IL1, RALYL, RAMP1, RBFOX1, REG1A, RELN, RFLNA, RGS7, RHOC, RIPOR2, RPS16, RSBN1, RSPO1, RUNX1, RXRG, SAMD12, SETBP1, SHH, SHISA6, SIPA1L3, SLC14A2, SLC17A8, SLC23A2, SLC35F1, SLC44A5, SLCO3A1, SLCO5A1, SLIT1, SMG1, SOBP, SORBS2, SPANXA1, SPANXA2, SRPX, SSUH2, STK24, SUGCT, SUPT5H, SVIL, SYNE1, SYT2, SYTL3, TAPT1, TASL, TBC1D1, TENM2, TERF1, TFF3, THEMIS, TMEM143, TMEM245, TMOD2, TNFAIP8, TP53INP1, TSPAN7, UBL3, UBR4, UFD1, UGDH, UNC5C, UTRN, VPS8, VWA5A, WDR87, WDR93, WDSUB1, ZBTB20, ZNF385D

Column: 41380_2018_264_MOESM18_ESM.xlsx-temp-Unnamed_58
Caption: Kinase A, B, C pathways that regulate associative conditioning (see also Supplementary Tables S4, **S7**)  Supplementary Table S6
Genes (259): ABCC4, ABTB3, ACOXL, ADARB2, ADGRG6, AK3, ALK, ANK2, ARHGAP22, ARMC3, ARSB, ASTN2, ATP2C2, ATP6V1A, ATXN1, AUTS2, AVEN, BLCAP, BMP7, BMPR1B, C10orf88, C1orf141, C4orf50, CACNB2, CACNB4, CALD1, CARMIL1, CAST, CAV2, CCDC148, CD247, CDH13, CDH5, CDK13, CENPP, CFAP54, CHAT, CNTNAP5, COL27A1, COL6A3, COL8A1, COX6B1, COX7A2L, CPNE9, CREB5, CSMD1, CTNNA3, CTTNBP2, DAAM1, DAB1, DAPK1, DCC, DDRGK1, DDX60L, DIPK1A, DLG2, DMRT1, DNAI4, DUSP29, ECM2, EFCAB10, EFCAB14, ELFN2, EML4, ENTPD1, ERC2, ESRRG, EVI5, F13A1, FAM170A, FAM221A, FARP1, FBXL17, FRMD3, FRMPD4, FSCB, FTMT, FTO, GCOM1, GDNF, GFI1, GFRA1, GJA1, GLRA2, GRM5, GUCY2F, HAAO, HBE1, HBG2, HPCAL1, HSD17B4, HSPB6, IARS1, IFNAR1, IGF1, IGSF1, IL15RA, INTS8, IQSEC3, IWS1, KCNG3, KCNH1, KCNIP4, KCNMA1, KCTD1, KDM4C, KDM4D, KLHL6, KSR2, KYNU, LIN37, LMNTD1, LRMDA, LRRC8C, LRRK2, LRRTM3, LRTM1, LUZP2, LVRN, MACROD2, MAGEA11, MAN1A1, MARCHF1, MCEE, MECOM, MEF2A, MEOX1, MGAT3, MIA2, MIER1, MOCS1, MS4A3, MTA3, MTMR14, MYH14, MYO16, MYO7B, MYRFL, MYZAP, NAA50, NBPF3, NDUFAF6, NMI, NOL8, NOS1, NOS1AP, NOX4, NPAS3, NPSR1, NR3C2, NTN1, NTRK2, OR10D3, OR51D1, OR51E1, OR5I1, OXER1, PAPPA, PAPPA2, PARD3B, PARK7, PARP8, PCDH15, PDGFB, PDSS2, PDZD2, PHLDB2, PID1, PIP4K2A, PIWIL2, PLAC1, PLCB4, PLCXD2, PLEK, PLXNA4, POMT2, PPARGC1A, PRKCB, PRKD1, PRKG1, PROSER3, PRR20E, PSENEN, PTPRD, PTPRK, PTPRS, RALB, RALYL, RAPGEF4, RAPGEF5, RBM43, REG1A, RGS13, RGS7, RIMBP2, RIPPLY3, RPL39L, RPS6KA2, RUNX1, SAMD3, SAMD8, SBSPON, SCRIB, SEC23A, SETBP1, SHISA6, SIDT1, SIPA1L3, SLC35B3, SLC35D1, SLC36A4, SLC44A5, SLC6A12, SLCO3A1, SLCO5A1, SMG1, SPAG16, SPANXA1, SRD5A2, SRPX, STK24, STXBP6, SUGCT, SUPT5H, SUSD4, SYNE1, TENM2, TENM4, TERF1, TFF3, TGM3, THEMIS, TLR8, TMEM9, TMOD2, TNFAIP6, TNFAIP8, TP53INP1, TRAPPC6B, TSPAN7, U2AF1L4, UBAC2, UBL3, UBXN6, UNC5C, UTP25, VWA5A, WDR87, WDSUB1, XDH, XYLT1, ZFP30, ZNF385B, ZNF503, ZNF540, ZNF565, ZNF571, ZNF573, ZNF793

Column: 41380_2018_264_MOESM24_ESM.xlsx-T12-Unnamed_2
Caption: targets of microRNAs (36%) as identified in the TRANSFAC® release 2017.1 database (Supplementary Table **S13**)  Supplementary Table S12
Genes (18): ARHGAP22, BMP7, C1orf141, CACNB2, DNAI4, GFRA1, MACROD2, MTPAP, MYH14, NR3C2, RBFOX1, SLC35D1, SLC36A4, SLIT1, TERF1, VPS8, VWA5A, ZNF503

Column: 41380_2018_264_MOESM31_ESM.xlsx-TEMP-Table_S19_Genes_uncovered_in_this_study_that_were_previously_reported_in_association_with_TCI_personality_traits_temperament_and_or_character
Caption: genes that had been reported to be associated with TCI traits (Supplementary Tables S19, **S20**)  Supplementary Table S19
Genes (116): ACOXL, ALK, ANK2, AP4B1, BCAT1, BMP7, BRSK2, CACNA1I, CALD1, CAST, CAV2, CD247, CD300LB, CDC45, CENPP, CHAT, CHRM3, COX7A2L, CREB5, CTNNA3, CTTNBP2, CWC15, CYP2C18, CYP2C9, DAAM1, DAB1, DCLRE1B, DLG2, DLL3, DPYD, ELFN2, ENTPD1, ERC2, ESRRG, FAAH2, FIP1L1, FMNL2, FRMPD4, FYB1, GABRA4, GDNF, GFRA1, GNAO1, GRM5, GULP1, HAAO, HLCS, HSD17B4, IGF1, IGSF8, INTS8, KCTD1, KYNU, LIN37, LRRTM3, MAGI2, MAGI3, MAOA, MCEE, MCPH1, MOCS1, MYO16, NOS1, NOS1AP, NOX4, NPS, NR3C2, NRXN1, NTRK2, PARD3B, PARP8, PDGFB, PDSS2, PDZD2, PIK3R1, PIP4K2A, PLCB4, PRKG1, PSENEN, RALB, RAPGEF4, RAPGEF5, RELN, RIMBP2, RSPO1, RUNX1, RXRG, SBSPON, SEC23A, SHH, SIPA1L3, SLC13A3, SLC14A2, SLC17A8, SLC23A2, SLC35B3, SLC35D1, SLC36A4, SLC44A5, SLC6A12, SLCO3A1, SLCO5A1, SLIT1, SMG1, SRD5A2, STK24, SUPT5H, TBC1D1, TFF3, THEMIS, TP53INP1, UFD1, UGDH, UNC5C, UTP25, XDH

Column: 41380_2018_264_MOESM31_ESM.xlsx-TEMP-Unnamed_1
Caption: genes that had been reported to be associated with TCI traits (Supplementary Tables S19, **S20**)  Supplementary Table S19
Genes (118): ACOXL, ALK, ANK2, AP4B1, BCAT1, BMP7, BRSK2, CACNA1I, CALD1, CAST, CAV2, CD247, CD300LB, CDC45, CENPP, CHAT, CHRM3, COX7A2L, CREB5, CTNNA3, CTTNBP2, CWC15, CYP2C18, CYP2C9, DAAM1, DAB1, DCLRE1B, DLG2, DLL3, DPYD, ELFN2, ENTPD1, ERC2, ESRRG, FAAH2, FIP1L1, FMNL2, FRMPD4, FYB1, GABRA4, GDNF, GFRA1, GNAO1, GRM5, GULP1, HAAO, HLCS, HSD17B4, IGF1, IGSF8, INTS8, IQSEC3, KCNIP4, KCTD1, KYNU, LIN37, LRRTM3, MAGI2, MAGI3, MAOA, MCEE, MCPH1, MOCS1, MYO16, NOS1, NOS1AP, NOX4, NPS, NR3C2, NRXN1, NTRK2, PARD3B, PARP8, PDGFB, PDSS2, PDZD2, PIK3R1, PIP4K2A, PLCB4, PRKG1, PSENEN, RALB, RAPGEF4, RAPGEF5, RELN, RIMBP2, RSPO1, RUNX1, RXRG, SBSPON, SEC23A, SHH, SIPA1L3, SLC13A3, SLC14A2, SLC17A8, SLC23A2, SLC35B3, SLC35D1, SLC36A4, SLC44A5, SLC6A12, SLCO3A1, SLCO5A1, SLIT1, SMG1, SRD5A2, STK24, SUPT5H, TBC1D1, TFF3, THEMIS, TP53INP1, UFD1, UGDH, UNC5C, UTP25, XDH

Column: 41380_2018_264_MOESM31_ESM.xlsx-TEMP-Unnamed_5
Caption: genes that had been reported to be associated with TCI traits (Supplementary Tables S19, **S20**)  Supplementary Table S19
Genes (30): ACE, ANK3, ANKK1, BDNF, CACNA1C, CD4, CHRM2, CREB1, CYP2A6, CYP2C19, DIRAS2, GABRA1, GABRA3, GABRA5, GABRA6, GHRL, GRM7, HTT, ITK, NCAM1, NOS1, NTRK2, PENK, PLCE1, RXRG, SLC18A1, SLC6A2, SLC6A4, SPR, TIPARP

Column: 41380_2018_264_MOESM31_ESM.xlsx-TEMP-Unnamed_6
Caption: genes that had been reported to be associated with TCI traits (Supplementary Tables S19, **S20**)  Supplementary Table S19
Genes (33): ACE, ANK3, ANKK1, BDNF, CACNA1C, CD4, CHRM2, CREB1, CYP2A6, CYP2C19, CYP2D6, DIRAS2, GABRA1, GABRA3, GABRA5, GABRA6, GHRL, GRM7, HTT, ITK, LILRA1, NCAM1, NOS1, NTRK2, PENK, PLCE1, RXRG, SLC18A1, SLC6A2, SLC6A3, SLC6A4, SPR, TIPARP

Column: 41380_2018_264_MOESM23_ESM.xlsx-A-Unnamed_1
Caption: whose presence or absence is associated with a switch in health status (Supplementary Table **S12**)  Supplementary Table S11
Genes (133): ABTB3, ACOXL, ADARB2, ADGRG6, ALK, ANK2, ARSB, ASTN2, ATP2C2, ATP6V1A, ATXN1, AUTS2, BLCAP, CACNB4, CARMIL1, CAST, CAV2, CD247, CDH5, CDK13, CENPP, COL6A3, COL8A1, COX6B1, CPNE9, CTTNBP2, DAPK1, DDRGK1, DMRT1, DUSP29, ECM2, EFCAB10, ELFN2, F13A1, FAM221A, FBXL17, FRMD3, FTMT, FTO, GLRA2, GRM5, GUCY2F, HBE1, HBG2, HSPB6, IARS1, IFNAR1, IGF1, INTS8, IQSEC3, IWS1, KCNIP4, KCTD1, KLHL6, KSR2, KYNU, LIN37, LMNTD1, LRMDA, LRRK2, LVRN, MCEE, MECOM, MEF2A, MEOX1, MGAT3, MIA2, MOCS1, MTMR14, MYO7B, MYRFL, NAA50, NBPF3, NMI, NOL8, NPSR1, NTRK2, OR51D1, PAPPA, PAPPA2, PARD3B, PARK7, PCDH15, PDGFB, PDSS2, PDZD2, PHLDB2, PID1, PIWIL2, PLAC1, PLCXD2, PLEK, PPARGC1A, PRKCB, PRKD1, PROSER3, PSENEN, PTPRK, PTPRS, RALB, RAPGEF4, RAPGEF5, RBM43, RIMBP2, RIPPLY3, RPL39L, RPS6KA2, SAMD3, SAMD8, SBSPON, SCRIB, SEC23A, SIDT1, SLC35B3, SLC6A12, SPAG16, SRD5A2, STXBP6, SUSD4, TENM4, TGM3, TLR8, TMEM9, TNFAIP6, TRAPPC6B, U2AF1L4, UBAC2, UBXN6, UTP25, XDH, XYLT1, ZNF385B, ZNF565

Column: 41380_2018_264_MOESM23_ESM.xlsx-B-A_S
Caption: whose presence or absence is associated with a switch in health status (Supplementary Table **S12**)  Supplementary Table S11
Genes (25): C1orf141, CACNB2, CFAP54, DAB1, DNAI4, ENTPD1, ERC2, GFRA1, HAAO, IL15RA, MIER1, MYO16, NOS1AP, NOX4, NTN1, OR51E1, PTPRD, RGS13, SLC35D1, SLC36A4, ZFP30, ZNF540, ZNF571, ZNF573, ZNF793

Column: 41380_2018_264_MOESM23_ESM.xlsx-B-Name
Caption: whose presence or absence is associated with a switch in health status (Supplementary Table **S12**)  Supplementary Table S11
Genes (26): C1orf141, CACNB2, CFAP54, DAB1, DNAI4, ENTPD1, ERC2, GFRA1, HAAO, IL15RA, MIER1, MYO16, NOS1AP, NOX4, NTN1, OR51E1, PTPRD, RGS13, SLC35D1, SLC36A4, ZFP30, ZNF503, ZNF540, ZNF571, ZNF573, ZNF793

Column: 41380_2018_264_MOESM23_ESM.xlsx-C-R_S; 41380_2018_264_MOESM23_ESM.xlsx-C-Name
Caption: whose presence or absence is associated with a switch in health status (Supplementary Table **S12**)  Supplementary Table S11
Genes (59): AK3, AVEN, C10orf88, C4orf50, CALD1, CCDC148, CHAT, CNTNAP5, COL27A1, CREB5, CSMD1, DCC, DDX60L, DLG2, EFCAB14, FAM170A, FARP1, FRMPD4, FSCB, GDNF, GJA1, HPCAL1, IGSF1, KCNH1, KCNMA1, KDM4C, KDM4D, LRRC8C, LRTM1, LUZP2, MAGEA11, MS4A3, NDUFAF6, NOS1, NPAS3, OR10D3, OR5I1, PARP8, PLCB4, PLXNA4, POMT2, PRKG1, RGS7, RUNX1, SLC44A5, SLCO3A1, SLCO5A1, SPANXA1, STK24, SUGCT, SUPT5H, SYNE1, TENM2, TFF3, THEMIS, TMOD2, TP53INP1, UBL3, WDSUB1

Column: 41380_2018_264_MOESM23_ESM.xlsx-D-A_R_S
Caption: whose presence or absence is associated with a switch in health status (Supplementary Table **S12**)  Supplementary Table S11
Genes (35): ABCC4, ARHGAP22, BMP7, CDH13, COX7A2L, CTNNA3, DAAM1, DIPK1A, EML4, ESRRG, EVI5, GCOM1, GFI1, HSD17B4, KCNG3, LRRTM3, MACROD2, MAN1A1, MTA3, MYH14, MYZAP, NR3C2, OXER1, RALYL, REG1A, SETBP1, SHISA6, SIPA1L3, SMG1, SRPX, TERF1, TNFAIP8, UNC5C, VWA5A, WDR87

Column: 41380_2018_264_MOESM23_ESM.xlsx-D-Name
Caption: whose presence or absence is associated with a switch in health status (Supplementary Table **S12**)  Supplementary Table S11
Genes (36): ABCC4, ARHGAP22, BMP7, CDH13, COX7A2L, CTNNA3, DAAM1, DIPK1A, EML4, ESRRG, EVI5, GCOM1, GFI1, HSD17B4, KCNG3, LRRTM3, MACROD2, MAN1A1, MTA3, MYH14, MYZAP, NR3C2, OXER1, RALYL, REG1A, SETBP1, SHISA6, SIPA1L3, SMG1, SRPX, TERF1, TNFAIP8, TSPAN7, UNC5C, VWA5A, WDR87

Column: 41380_2018_264_MOESM16_ESM.xlsx-Sheet2-Unnamed_5
Caption: (evaluated by ANOVA). (Compare with either genetic or phenotypic assessment alone in Supplementary Figure **S5**)  Supplementary Table S4
Genes (70): ABCC4, ACOXL, ALK, ARHGAP22, ARSB, ATP6V1A, ATXN1, BMP7, CAMTA1, CCDC39, CDC45, CDH13, CDK13, CHAT, CHRM3, CLDN5, COL6A3, COX6B1, COX7A2L, CREB5, CUZD1, CYP2C18, DAAM1, DAB1, EML4, EVI5, FBXL17, FRMPD4, FYB1, GABRA4, GDNF, GFI1, HAAO, HIRA, HSD17B4, ITIH6, ITPR2, KCNG3, KCTD1, LUZP2, MAN1A1, MBD1, MIER1, NOS1, NOX4, NR3C2, NTN1, OR5AS1, PARP8, PDGFB, PIK3R1, PIP4K2A, PIWIL2, PLCB4, PRICKLE2, PRKCB, PRR20E, RALYL, RAPGEF5, RGS13, SAMD8, SHISA6, SIPA1L3, SLC35B3, SLC35D1, SPANXA1, SRPX, TNFAIP8, TP53INP1, UBAC2

Column: 41380_2018_264_MOESM16_ESM.xlsx-Sheet2-Unnamed_6
Caption: (evaluated by ANOVA). (Compare with either genetic or phenotypic assessment alone in Supplementary Figure **S5**)  Supplementary Table S4
Genes (48): ARHGAP22, ARMC3, AVEN, BCAT1, BMP7, CCDC39, CD247, CDH5, CDKL5, CFAP54, CHAT, CHRM3, COL2A1, COL8A1, COX7A2L, CPNE9, CREB5, CTTNBP2, CXXC1, CYP2C9, DAAM1, DDRGK1, DLL3, DMD, DUSP29, EXOC4, GDNF, GNAO1, HAAO, INTS8, KCNG3, KCNH8, KCNS3, LRRK2, MACROD2, MAGI2, MIER1, MYLIP, NOX4, NPFFR1, NTRK2, OR5F1, PIK3R1, PLCB4, RGS7, SLC44A5, SPANXA2, ZFP30

Column: 41380_2018_264_MOESM16_ESM.xlsx-Sheet2-Unnamed_7
Caption: (evaluated by ANOVA). (Compare with either genetic or phenotypic assessment alone in Supplementary Figure **S5**)  Supplementary Table S4
Genes (39): ARHGAP22, BRSK2, CACNB2, COL25A1, COL2A1, CTNNA3, CYP51A1, DAAM1, DMD, ECM2, EML4, EXOC4, FTMT, GJA1, GNAO1, HAAO, HHAT, HIRA, IDS, ITGAV, ITPR2, KCNG3, KCNH1, MAGI2, MS4A3, MTA3, NPS, NR3C2, OR5T3, PLCB4, PRKCB, PRR20E, RHOC, SCRIB, SHISA6, SLIT1, TNFAIP8, UNC5C, XYLT1
